Paper: PMC7317029
Gene lists read by software from the paper's tables and supplementary files (Rummagene). Names were converted to human gene symbols, whatever the organism studied; row order is not kept.

Column: mmc6.xlsx-STAG2KD_vs_Unt-Gene_Symbol
Caption: < 0.01, fold change [FC] ≥ 1.5 or FC ≤ −1.5; Figure S6 and **Table S5**  Table S5. Genes Showing a Significant Change in Expression Following STAG2KD in MCF7 Cells, Related to Figure 6See also Figure S6
Genes (30): ACACB AKR1B10 AKR1B15 AKR1C1 AKR1C2 C14orf132 CHN1 CSRNP2 EHD2 GLO1 GLYR1 HCAR1 LEF1 LXN MINPP1 NPNT PCDH1 PCDH19 PSMA7 SFT2D1 SHCBP1 SLC37A2 SNX3 SOAT1 STAG2 TMEM107 TNRC6A UBL5 UST VTCN1

Column: mmc6.xlsx-STAG2KD_vs_NonT-Gene_Symbol
Genes (31): ACACB ADCY9 AKR1B10 AKR1B15 C14orf132 CARNMT1 CHN1 CSRNP2 DCAF7 EHD2 FGD1 GHR GLYR1 HIF1A HSPG2 LEF1 MINPP1 NPNT PCDH1 PCP4 PSMA7 RDH10 SFT2D1 SHCBP1 SNX3 STAG2 TESK2 TMEM107 UBL5 UST VTCN1
